Gene lists read by software from the paper's tables and supplementary files (Rummagene). Names were converted to human gene symbols, whatever the organism studied; row order is not kept.

Genes (48): BRCA2 SUMO1 HUS1 CDKN3 CCNT2 MAD2L2 CDK2 UBA1 ATR CDK4 BCL2 CDK5RAP1 CDC34 HERC5 CDC16 BAX CDK8 MCM5 RBL2 CDC20 CHEK1 RAD1 CDKN2B GADD45A NBN TFDP1 TP53 DNM2 CDKN1A CKS1B RBL1 CUL3 SERTAD1 DIRAS3 CUL2 CCNC CDK6 CDK5R1 ABL1 PCNA MNAT1 ANAPC2 CDKN1B GTSE1 RAD51 ANAPC4 CCNF CCNG2
Column: gb-2008-9-6-r101.nxml--Symbol
Caption: role in conferring a neuroprotective phenotype by elevating NAD levels and increasing sirtuin activity [**2**]  Human SuperArray data showing greater than twofold cell cycle RNA expression changes in NAD-treated HEK293 cells compared with controlsABL1CUL2BCL2CDKN2BANAPC4CUL3CDK5R1RAD1SERTAD1ATRUBE1DNM2CDC16HUS1CDK8RAD51MNAT1TP53CDK2ANAPC2GADD45ACDKN1BCDKN3CDK5RAP1CCNFCDK6DIRAS3CHEK1NBNRBL2CDC34CCNG2BAXPCNASUMO1CDKN1AHERC5CDK4GTSE1CCNT2BRCA2RBL1MCM5CKS1BCDC20CCNCMAD2L2TFDP1

Paper: PMC2481432
